Paper: PMC12524155
Source: Rummagene, which extracts columns of genes from supplementary tables. Genes are given as human symbols even where the study used another organism, and not in the table's order.

Column: cells-14-01498.nxml-Table_1-Gene
Genes (5): CDH1, IL6, SIRT1, STAT3, TCEAL1
